Paper: PMC6689595
Gene lists read by software from the paper's tables and supplementary files (Rummagene). Names were converted to human gene symbols, whatever the organism studied; row order is not kept.

Column: rsos190336supp1.docx-6-Unnamed_0
Caption: Supporting information for Towards a Better Understanding of the Electrosynthesis of 2,5-dicarboxy-2,5-dihydrofurans: Structure, Mechanism and Influence over Stereochemistry; CIFcheck for crystal data
Genes (7): C2, C3, C4A, C5, C6, C7, C9
